Paper: PMC10870585
Source: Rummagene, which extracts columns of genes from supplementary tables. Genes are given as human symbols even where the study used another organism, and not in the table's order.

Column: 12944_2024_2029_MOESM3_ESM.xlsx-Table_S3A-DEGs_in_HepG2_cells_edited_with_gRNA-1
Genes (664): ABCA5, ABCC6, ABCF2, ABCG8, ACAP3, ACOT1, ACOX1, ACSM2A, ACSM2B, ACTA1, ACYP2, ADA, ADGRG3, ADH6, AFMID, AFP, AGPAT2, AGR2, AGT, AKIRIN1, AKR1B1, AKR1B10, AKR1C1, ALCAM, ALDH1L1, ALPK1, ALYREF, AMBP, ANGPTL8, ANKRD11, ANKRD13A, ANKS6, ANLN, ANO5, ANPEP, AP3D1, APLP2, APOA1, APOA4, APOA5, APOC3, APOL1, ARHGEF26, ARHGEF28, ASPDH, ATF6, ATG9A, ATP10D, ATP6V0B, ATP9A, ATXN2, BCAM, BCAS2, BCL3, BET1L, BEX3, BHLHE40, BHMT2, BICC1, BKGD, BLVRB, BMF, BOLA2B, BOLA3, BTG1, BUB1B, C1QBP, C1orf115, C2orf72, C3, C3orf70, C5, C8A, CALD1, CALM1, CAMKMT, CANX, CASP3, CAT, CAVIN1, CAVIN2, CC2D2B, CCNA2, CCND2, CCNE1, CCNL2, CCNYL1, CCT6A, CD68, CD74, CD99, CDA, CDC45, CDH2, CDK12, CDKN3, CDON, CEACAM1, CEBPB, CEBPD, CEMIP, CERCAM, CERS4, CGREF1, CHD8, CHI3L1, CHRNA5, CIDEB, CINP, CKB, CLIC1, CLN6, CNTNAP1, COA4, COBL, COCH, COL24A1, COL2A1, COMMD2, COPA, COPB2, COQ7, COQ8A, COX10, COX20, CPED1, CPLX2, CPT1A, CRB3, CREB3L3, CSNK1A1, CSTA, CTSB, CYB5A, CYB5B, CYP27A1, CYP2S1, CYP3A7, CYP4F3, CYP8B1, DAZAP2, DBF4B, DCBLD2, DCLRE1B, DDX18, DDX20, DEPDC7, DHCR7, DHRS2, DIO1, DLK1, DLX1, DLX2, DNAJA1, DNAJB2, DNAJC7, DPM2, DROSHA, DUSP5, DUSP6, DUSP9, DZIP1, ECH1, ECI1, EEIG1, EGR1, EIF4A1, EIF4B, EIF5A, ELF3, ELFN1, ELK1, ELP1, ELP2, EMC3, EPHX1, EPHX2, EPS8L2, ERAP1, ERBB2, ERP29, ESPN, EVA1A, EXOG, EXOSC2, EXOSC8, F11, FABP1, FABP5, FADS1, FADS2, FAM20C, FAM217B, FBLN5, FBXO2, FBXO38, FCGRT, FERMT1, FGB, FGFR3, FGG, FITM1, FKBP8, FOSL2, FOXQ1, FRAS1, FRMD3, FSTL3, FUCA2, G6PC1, GALM, GATM, GCDH, GCHFR, GCKR, GDF15, GDPD5, GINS3, GIP, GLUD1, GLUL, GNAI1, GNAI2, GNMT, GNPNAT1, GOLGA2, GPATCH8, GPD1L, GRAMD2B, GRINA, GSN, GSTA1, GSTO1, GTF3A, H1-4, H2AC11, H2AC12, H2AC14, H2AC7, H2BC12, H2BC14, H2BC21, H3C2, H3C3, H3C4, H3C6, H4C11, H4C12, H4C5, H4C8, HACL2, HAMP, HDAC7, HEATR3, HEPACAM, HERPUD1, HEXA, HIC2, HIF3A, HINT1, HLA-A, HLA-C, HMGCR, HNRNPA3, HNRNPAB, HNRNPH1, HOXA3, ICAM1, ID3, IDH2, IDI1, IER3, IGFBP6, IKBKG, IL11, IL17B, IL1R1, IL40, INHBE, INPP5D, INSIG2, INTS3, ISYNA1, ITIH3, JAG1, KANK4, KBTBD8, KCNMB4, KCTD3, KHK, KIF18A, KIF22, KIF2C, KIF4A, KLC2, KLF10, KLF7, KMT2A, KRABD5, KREMEN1, KRR1, KRT17, KRT18, KRT23, LAMB2, LCN15, LGALS1, LGALS3, LIM2, LIPC, LITAF, LIX1L, LMAN1, LOX, LRP1, LRP11, LSP1, LYVE1, LYZ, MAD2L1BP, MAOB, MAPK12, MAPK3, MAPRE2, MATN3, MAX, MCC, MCMBP, MCRS1, MDH1, MECR, MED18, MED24, MEGF6, MEP1A, METTL1, METTL21A, MFHAS1, MICALL2, MLYCD, MMAB, MMD, MMP11, MMP14, MORF4L2, MPHOSPH6, MPZL3, MRPL33, MRPL48, MRPL52, MRPL58, MRPS25, MRPS35, MST1, MTCH1, MTG1, MTTP, MXRA8, MYBPH, MYL9, MYO1B, MYORG, MYPOP, MZT2A, MZT2B, NAGLU, NAPA, NDRG1, NDUFAF4, NDUFB5, NDUFB9, NDUFS4, NDUFV2, NEO1, NES, NIFK, NIPSNAP1, NLRP1, NME1, NOL9, NOLC1, NOP10, NOP56, NOP58, NPNT, NR2F6, NR5A2, NR6A1, NRP2, NUBPL, NUDC, NUP205, NUPR1, NYNRIN, ODC1, OIP5, OSBP2, OSGEP, OSGIN1, OTX1, PA2G4, PAK1, PATZ1, PC, PCK1, PDE12, PDF, PDLIM3, PDLIM7, PDS5A, PDSS1, PDZK1, PEG10, PER1, PFN1, PGC, PHF21A, PHKA2, PHLDA1, PHYH, PIGS, PINK1, PKD1L2, PKLR, PKP4, PLA2G2A, PLCXD1, PLK1, PLLP, PLOD2, PLXNB2, PMS2, PNLIPRP2, PNP, PNPLA3, POGLUT1, POLR3G, POP5, PORCN, PPP1R13B, PPP1R35, PPP1R3C, PPP3CC, PQBP1, PRELID2, PRKCSH, PRKCZ, PRMT5, PROC, PROM1, PRXL2B, PSMB10, PSMC6, PSMG2, PTAR1, PTGFRN, PTP4A3, PTPRA, PTPRF, PUM3, PYCR2, QNG1, RAB1A, RAB31, RAB6A, RAC3, RALGAPA2, RAMP2, RARRES2, RASSF8, RBM26, RBP1, RBP2, RBP7, RBPMS2, RDX, REEP4, REEP6, RELN, REPIN1, REPS1, RER1, RHBG, RHOC, RIF1, RILPL1, RLIG1, RNF128, RNF185, RNF7, RORC, RPL22, RPL28, RPS6KA3, RPS9, RPUSD4, RRP1B, RTN4RL2, RUNX3, S100A11, SAA4, SAP30BP, SAPCD2, SART1, SCARB1, SCD, SCN1B, SCNN1A, SCRN2, SDC1, SEC62, SECISBP2L, SERPINA4, SERPINB9, SERPIND1, SERPINF2, SETMAR, SF1, SH2B1, SH3BGRL3, SH3GL1, SIK2, SKI, SLC13A3, SLC13A5, SLC16A6, SLC19A3, SLC22A7, SLC23A1, SLC25A47, SLC26A9, SLC2A1, SLC35A4, SLC35G1, SLC36A1, SLC37A2, SLC39A13, SLC39A4, SLC47A1, SLC51B, SLC5A9, SLC6A11, SLC6A14, SLC7A10, SLCO4A1, SLIRP, SMG8, SMIM24, SND1, SNRPE, SNX13, SNX5, SOX12, SPC25, SPTAN1, SQLE, SREBF2, SRM, SRSF6, SSC4D, SSR2, STAR, STIM1, STOM, STUB1, SUB1, SULF2, SULT2A1, SUPT16H, SYDE1, SYNCRIP, TAF15, TAF1C, TAF7, TAF8, TAF9B, TAFA4, TAOK3, TBC1D5, TCEA2, TCIM, TEAD1, TESC, TF, TFR2, THBS1, TIA1, TIFA, TIMP1, TIPIN, TKT, TM4SF1, TMA7, TMEM106A, TMEM140, TMEM256, TMEM45B, TMEM86B, TMEM87B, TMPRSS2, TMSB10, TMT1A, TMTC3, TMUB1, TNFAIP3, TNFRSF10B, TNFRSF21, TNFSF10, TNNI2, TNS4, TOMM34, TOP2A, TPD52, TPP2, TRAM2, TRAPPC6A, TRIB1, TRIM50, TRIM71, TRIR, TTC38, TTC39A, TTI2, TUBA1A, TUBB2A, TUT7, TWSG1, UBE2L6, UBE2T, UBLCP1, UGT1A1, UGT1A3, UGT2A3, UGT2B11, UGT2B4, ULBP3, ULK3, UNC93A, UQCR10, USP30, UTP15, UTP25, UVRAG, VAPA, VASN, WDR35, WDR46, WDR82, WNT11, XPO6, XRCC3, YBX3, YPEL2, YWHAE, ZBTB2, ZBTB8A, ZCCHC2, ZDHHC6, ZNF12, ZNF160, ZNF585A, ZNF672, ZNF775, ZWINT

Column: 12944_2024_2029_MOESM3_ESM.xlsx-Table_S3B-DEGs_in_HepG2_cells_edited_with_gRNA-2
Genes (157): ACSM2A, ACSM2B, ADGRG1, ADGRL2, AFP, AKR1D1, ALCAM, ALPG, ANKRD12, AOC3, AOX1, APCDD1, APOC3, ARL6IP1, ATM, ATP1A2, ATP6V0D1, BICC1, CADPS2, CAPN2, CBX2, CCL20, CCND2, CDH1, CDH16, CFB, CHST15, CIAO2B, CKB, CLEC18A, COBL, COLGALT2, CP, CPED1, CYBA, CYP1A1, CYP3A7, DPP3, DYNLRB1, ECM2, EFHD1, EGLN3, EIF4B, ELFN1, EMC8, ENPP2, ERO1A, FGB, FGG, FREM1, FSTL5, FZD4, GCLC, GLG1, GLUD1, GPD1, GRB10, H4C4, HK2, HMOX1, HNRNPA3, HP, IGFBP1, IGFBP3, INHBE, INSIG2, ISM2, KRT17, KRT39, LCN2, LIPC, LMAN1, LOX, LRIG1, LSP1, MAML2, MAN1A1, MATN3, MCAM, MEP1A, MFNG, MICU1, MMP11, MRAP2, MRE11, MUC13, MYL9, MYO10, NDRG4, NEDD9, NLRP1, NOTCH2, NPNT, NRIP1, OCRL, ODAM, ORM1, ORM2, PAPPA, PIK3C2A, PLA2G2A, PLAGL1, PLG, PRAP1, PRKCE, PSMD7, PTGDS, PTPRJ, RAB42, RBM47, RBP2, RELN, RPL13, SAA4, SDK1, SF1, SH3BP2, SIRPA, SLC16A9, SLC22A3, SLC22A7, SLC2A1, SLC2A3, SLC30A3, SLC6A8, SLC7A2, SLC7A5, SMIM24, SORL1, SPARC, SPDYC, SPMIP9, SQSTM1, SULF2, TAFA4, TCEA2, TGFBR3, THBS1, TMEM123, TMEM181, TMSB4X, TNNI2, TNP1, TNS1, TP73, TRIM22, TTYH1, TUBB2B, UBD, UCP2, UGT1A1, UGT1A3, UGT1A9, USHBP1, VEGFA, YWHAH, ZNF513

Column: 12944_2024_2029_MOESM4_ESM.xlsx-Table_S4B-Unnamed_8
Genes (12): AFP, ATP1A2, CCL20, EGLN3, HP, IGFBP1, MEP1A, PLA2G2A, RELN, SIRPA, THBS1, UGT1A1

Column: 12944_2024_2029_MOESM4_ESM.xlsx-Table_S4D-Unnamed_8
Genes (12): AFP, APOC3, CDH2, FGG, G6PC1, LSP1, LYZ, NDRG1, NLRP1, NRP2, PCK1, TIMP1

Column: 12944_2024_2029_MOESM4_ESM.xlsx-Table_S4E-Unnamed_8
Genes (14): AFP, APOC3, CDH2, FGG, G6PC1, LSP1, LYZ, MATN3, MEP1A, NDRG1, NLRP1, NRP2, TIMP1, TNNI2
